Gene lists read by software from the paper's tables and supplementary files (Rummagene). Names were converted to human gene symbols, whatever the organism studied; row order is not kept.

Genes (6): IL4 IL13 IL10 IL11 IL6 IL1RN
Column: 11739_2020_Article_2389.nxml--Anti-inflammatory
Caption: Understanding how diabetes contributes to the severity of the disease, and how to treat COVID-**1**  Most important pro- and anti-inflammatory cytokinesIL-1raIL-4IL-6IL-10IL-11IL-13

Paper: PMC7317260
